Source: Rummagene, which extracts columns of genes from supplementary tables. Genes are given as human symbols even where the study used another organism, and not in the table's order.

Genes (20): ACAD8, ACAD9, ADH1A, ADH1C, ADH4, ADH5, ADH6, ADH7, ADHFE1, DHRS1, DHRS2, DHRS3, DHRS7, ESCO1, ESCO2, KAT6A, KAT6B, LCLAT1, PNPLA3, SH3GLB1
Column: v1.xml-Table_3-Gene

Genes (28): ACTA1, ACTA2, ACTB, ACTG1, ACTG2, ADAM10, CDC42, CFL1, CFL2, EFNA3, EFNA5, FYN, LIMK1, LIMK2, NGEF, PAK1, PAK2, PAK4, PAK5, PAK6, PIK3CG, PTK2, PTK2B, PTPN11, RAC1, RASA1, ROCK1, ROCK2
Column: v1.xml-Table_4-Gene

Paper: PMC2818219
